Paper: PMC10773130 (part 3 of 3)
Gene lists read by software from the paper's tables and supplementary files (Rummagene). Names were converted to human gene symbols, whatever the organism studied; row order is not kept.

Column: 40364_2023_554_MOESM7_ESM.xlsx-DL_DET-symbol
Caption: several normal tissues, including colon, liver, breast, and lung tissues (Fig. 7b and Fig. **S7**)  Supplementary Material 7
Genes (2328): A2ML1, AADAC, AARS1, ABCB8, ABCC10, ABCC2, ABCC3, ABCC6, ABCD4, ABCF2-H2BK1, ABCF3, ABCG5, ABHD12, ABHD14A-ACY1, ABI1, ABL2, ABRACL, ACACB, ACADM, ACADS, ACADVL, ACAT1, ACE, ACO2, ACOT12, ACOX1, ACOX2, ACOX3, ACP1, ACP2, ACSL1, ACSL3, ACSL5, ACSM2A, ACSM2B, ACSS1, ACTB, ACTG1, ACTG2, ACTL6A, ACTN1, ACTR1B, ACTR3B, ACTR5, ACTR6, ADAM19, ADAMTS9, ADAMTSL4, ADGRF4, ADGRF5, ADGRG6, ADH1B, ADH4, ADHFE1, ADIPOQ, ADIPOR1, ADK, AFDN, AFF1, AFM, AFP, AGAP3, AGFG2, AGPS, AGR2, AGRN, AGRP, AGT, AGXT, AGXT2, AHCYL1, AHSG, AIFM2, AIRIM, AKAP13, AKAP17A, AKR1B10, AKR1C1, AKR1C2, AKR1C3, AKR1C8, AKT2, ALAD, ALAS1, ALAS2, ALB, ALDH18A1, ALDH1A2, ALDH1L1, ALDH2, ALDH3A1, ALDH3B2, ALDH6A1, ALDOA, ALG1, ALKBH4, ALPK2, ALPK3, ALPP, AMBP, AMDHD2, AMFR, AMPD2, AMT, AMY2A, ANAPC11, ANAPC15, ANGEL1, ANKHD1-EIF4EBP3, ANKRD10, ANKRD13C, ANKRD18B, ANKRD52, ANPEP, ANTXR1, ANXA1, ANXA3, ANXA4, ANXA6, AOC3, AOPEP, AOX1, AP1G2, AP2A2, AP2M1, AP2S1, APEX1, APH1A, APLP2, APOA1, APOC2, APOC3, APOH, APOL3, APRT, APTX, AQP5, ARAP1, ARB2A, AREG, ARF1, ARFGAP1, ARFGAP2, ARFRP1, ARG1, ARHGAP10, ARHGAP27, ARHGEF1, ARHGEF10L, ARHGEF19, ARHGEF5, ARHGEF7, ARHGEF9, ARID5B, ARMH3, ARPC2, ARPP19, ARSA, ASCC3, ASGR1, ASIC2, ASNS, ASPG, ASPH, ASPSCR1, ASRGL1, ASS1, ATAD1, ATAD3A, ATF4, ATF7IP, ATG13, ATG2A, ATG4A, ATG4B, ATG7, ATIC, ATL2, ATN1, ATP10A, ATP2A2, ATP2B2, ATP4A, ATP5F1A, ATP5F1B, ATP5F1E, ATP5MC1, ATP6V0B, ATP6V0D1, ATP6V1H, ATXN10, ATXN2, ATXN2L, ATXN7, AUP1, AZGP1, B3GNT5, B4GALNT3, B4GALT7, BACE2, BAG6, BAHD1, BAIAP2, BANP, BAP1, BARD1, BAZ2A, BAZ2B, BBS12, BCAP31, BCAR1, BCAS3, BCL7B, BCO2, BEND5, BICC1, BID, BIN3, BLTP2, BMP1, BMP2K, BMS1, BNIP2, BOC, BOK, BOP1, BPGM, BRAT1, BRD8, BSG, BSPRY, BST2, BTAF1, BTG1, BTG3, BTNL9, BUD23, C11orf86, C14orf119, C19orf25, C1QB, C1QBP, C1R, C1S, C1orf162, C20orf96, C3, C3AR1, C3orf52, C4A, C4B, C4BPA, C4BPB, C5orf52, C6, C6orf58, C8B, C8G, CA12, CACNB3, CACTIN, CAD, CALB1, CALCA, CALCOCO2, CALD1, CALM3, CALR, CAMK2D, CAP1, CAPN10, CAPN2, CAPN8, CAPS, CAPZB, CARD10, CARD19, CARF, CARHSP1, CASP14, CASP7, CAST, CBLIF, CBS, CCAR1, CCDC125, CCDC137, CCDC144A, CCDC163, CCDC22, CCDC24, CCDC40, CCDC51, CCDC60, CCL20, CCL3L3, CCL4L2, CCNA1, CCNDBP1, CCNL2, CCNT1, CCR3, CCT3, CCT6A, CCT7, CCZ1, CD151, CD163L1, CD177, CD1C, CD4, CD46, CD47, CD55, CD5L, CD74, CD81, CD82, CD8B2, CDC16, CDC23, CDC25B, CDC26, CDC34, CDC42SE2, CDCA3, CDCP1, CDH11, CDH3, CDHR5, CDK10, CDK11A, CDK9, CDKAL1, CDKN1A, CDKN2D, CDO1, CDSN, CDV3, CEACAM1, CEACAM5, CENPK, CENPN, CENPX, CEP164, CEP170, CEP350, CEP89, CERS2, CES1, CES2, CES3, CETP, CFAP36, CFAP68, CFC1, CFC1B, CFHR2, CFHR4, CFLAR, CGA, CGN, CGNL1, CHAF1B, CHCHD7, CHD6, CHFR, CHGA, CHGB, CHI3L1, CHID1, CHMP2A, CHMP5, CHMP7, CHRD, CHRM1, CHRM3, CHRNB4, CHST15, CHTOP, CHURC1-FNTB, CIAO3, CIB2, CIITA, CIMAP3, CIRBP, CKB, CKLF-CMTM1, CKMT2, CLASRP, CLCA2, CLCA4, CLCC1, CLDN4, CLEC5A, CLIC2, CLIC5, CLK3, CLN3, CLNS1A, CLSTN1, CLTA, CLTC, CLU, CLUH, CNBP, CNDP2, CNN1, CNNM3, CNNM4, CNOT1, CNP, CNTNAP5, COA7, COASY, COBLL1, COG4, COL12A1, COL18A1, COL22A1, COL4A2, COL6A2, COLEC11, COLGALT1, COMMD4, COMMD6, COMP, COP1, COPB2, COPE, COPS6, COPS7A, COQ10A, COQ2, COQ6, COQ8A, COQ8B, CORO1B, CP, CPA2, CPEB4, CPLX3, CPN2, CPNE3, CPSF1, CPSF7, CPT2, CPVL, CRBN, CRCT1, CREB3L4, CREB5, CRISP2, CRNN, CROT, CRTC1, CRYAB, CRYBG2, CRYL1, CRYZ, CRYZL2P-SEC16B, CS, CSNK1D, CSRNP1, CST6, CSTA, CTBP1, CTBP2, CTBS, CTDSP1, CTNNA1, CTNNB1, CTNNBIP1, CTR9, CTSA, CTSB, CTSL, CTTN, CUL1, CUL7, CXCL2, CXCL5, CXCL9, CYB561A3, CYB561D1, CYB5A, CYB5R2, CYB5R3, CYBC1, CYFIP1, CYP21A2, CYP26B1, CYP2B6, CYP2C8, CYP2D6, CYP2E1, CYP3A43, CYP3A5, CYP4A11, CYP4A22, CYP4F11, CYP4F2, CYP4Z1, CYP7A1, CYREN, CYSLTR1, CYTIP, DAAM1, DAGLB, DAPK3, DAPL1, DAZAP1, DAZAP2, DBF4, DBN1, DBNDD1, DCAF5, DCC, DCPS, DCTN2, DCUN1D4, DCXR, DDAH2, DDB1, DDC, DDHD2, DDIT4, DDIT4L, DDX1, DDX21, DDX39B, DDX3X, DDX3Y, DDX41, DDX5, DECR1, DEF8, DEFA1B, DEFA5, DEFA6, DELE1, DENND10, DENND2B, DERL2, DES, DESI1, DGAT1, DGCR2, DGKD, DGKH, DHCR24, DHCR7, DHDDS, DHODH, DHRS3, DHRSX, DHX30, DHX34, DHX8, DIO1, DIO3, DISP1, DKC1, DKK3, DLC1, DLK1, DLST, DLX3, DMBT1, DMD, DMTF1, DMTN, DMXL2, DNAH3, DNAJA3, DNAJA4, DNAJB13, DNAJB2, DNAJC1, DNAJC15, DNAJC27, DNASE1L3, DNASE2, DNPH1, DOCK1, DOCK5, DOCK6, DOCK7, DOHH, DOK3, DOK4, DOP1A, DPP6, DPYS, DPYSL4, DRAM1, DROSHA, DSE, DSP, DTNA, DUOX2, DUS1L, DUS3L, DUSP16, DVL1, DXO, DYM, DYNC1H1, DYNC1LI2, DYNC2I1, DYNLRB1, DYRK2, E4F1, EBF2, ECH1, ECHDC2, ECHS1, ECI1, ECSIT, EDC4, EDEM2, EED, EEF1AKMT3, EEF1D, EEF2K, EFHD2, EGFL7, EHBP1, EHMT1, EIF1AY, EIF2B1, EIF2B3, EIF2S1, EIF3B, EIF3F, EIF3G, EIF3I, EIF3L, EIF3M, EIF4A2, EIF4B, EIF4G1, EIF4G3, EIF4H, EIF5B, ELAC2, ELAPOR1, ELMOD2, ELMOD3, ELN, ELOA, ELOVL1, ELOVL5, EMD, EME1, EML4, EML6, ENAH, ENO1, ENSA, ENTPD6, EPAS1, EPB41L1, EPHA4, EPHX1, EPHX2, EPN1, EPS8L2, ERCC1, ERCC2, ERCC3, ERGIC1, ERI2, ERLIN2, ERMARD, ERN2, ERO1A, ERP29, ERVMER34-1, ERVV-2, ESR1, ESRP2, ESRRA, ETFA, ETHE1, ETS2, EVA1C, EVL, EWSR1, EXD2, EXOC7, EXOSC10, EYA3, EZR, F11, F12, F13B, F2, FAAH2, FAM107B, FAM13A, FAM157D, FAM169A, FAM193A, FAM193B, FAM20A, FAM221A, FAM3A, FAM3B, FAM91A1, FAP, FAR1, FARP1, FASTK, FASTKD4, FAT1, FATE1, FBH1, FBLIM1, FBXL6, FBXO44, FBXO7, FBXW4, FBXW5, FBXW8, FCGR2A, FCGRT, FCSK, FDCSP, FEM1B, FES, FFAR3, FGA, FGB, FGF14, FGF23, FGG, FGL1, FHIP2B, FHL1, FHL2, FHL3, FKBP8, FLII, FLNB, FLOT1, FLT3LG, FLYWCH1, FLYWCH2, FMO3, FMO5, FN1, FNBP4, FNDC3A, FNTB, FOLH1, FOSB, FRMD4A, FRMD6, FRY, FSIP1, FSTL3, FTH1, FTSJ1, FURIN, FUT6, FXR1, FXYD6-FXYD2, FYB2, FZD6, FZR1, G6PC3, GAA, GABARAP, GAK, GAL, GALK1, GALNT2, GAPDH, GART, GAS6, GATM, GBA2, GBP1, GC, GCGR, GCNT1, GCNT3, GDAP2, GDI2, GEM, GFAP, GFOD2, GFRA3, GGA3, GGT1, GGT5, GGT7, GGTA1, GIGYF2, GIT2, GJA5, GLB1, GLS2, GLYCTK, GMEB2, GMFG, GMNN, GNB1, GNB2, GOLGA5, GOLGA6L9, GOLGA7, GOLGA8A, GOLGA8B, GORASP2, GOSR2, GP2, GPAA1, GPAT4, GPC1, GPCPD1, GPD1, GPHN, GPHRA, GPI, GPR155, GPR157, GPR37L1, GPS2, GPT, GRAMD4, GRB10, GRB14, GRHPR, GRIA2, GRINA, GRK3, GRN, GSDMB, GSDMC, GSDMD, GSE1, GSK3B, GSN, GSTA2, GSTK1, GSTM2, GSTO1, GTSF1, GUCA2A, GUK1, GUSB, GYG1, GZF1, H2BC11, HAGH, HAO1, HBG1, HBQ1, HDAC5, HDAC6, HDGF, HEATR1, HELZ, HEPH, HERC1, HERPUD1, HEXD, HFE, HGD, HGS, HGSNAT, HHIP, HIGD1B, HILPDA, HIPK2, HKDC1, HLA-A, HLA-B, HLA-DPB1, HLA-E, HLA-G, HM13, HMCN1, HMG20A, HMGA1, HMGCL, HMGCS2, HMGN2, HNRNPA2B1, HNRNPC, HNRNPF, HNRNPH1, HNRNPK, HNRNPM, HOMER3, HOOK2, HOPX, HOXA10, HOXB13, HOXB7, HOXB9, HOXD4, HP, HPCA, HPD, HPN, HPR, HR, HRG, HS1BP3, HSCB, HSD17B4, HSD17B6, HSF1, HSP90AB1, HSPA4, HSPA8, HSPBP1, HSPE1-MOB4, HSPG2, HSPH1, HTR4, HTT, HUWE1, HYLS1, IARS1, IARS2, IBA57, IBSP, IBTK, IFFO1, IFI16, IFI27, IFNGR2, IFRD2, IFT122, IFT80, IFT81, IFT88, IGF1, IGF2BP1, IGSF3, IGSF6, IGSF8, IL11, IL1R2, IL1RAP, IL32, IL4R, ILF3, IMMT, INAVA, INHBA, INO80, INPP4B, INPP5F, INPPL1, INSIG1, INTS1, INTS10, INTS11, INTS12, INTS3, IP6K1, IP6K2, IPO4, IPO9, IQGAP1, IRAK1, IRF1, IRF2, IRF2BP2, IRF9, ISOC2, IST1, ITFG2, ITGA4, ITGA7, ITGB1, ITGB2, ITGB5, ITGB6, ITIH1, ITIH3, ITPR1, ITPR3, IVL, JADE1, JAK1, JMJD4, JUP, KANK1, KANK2, KAT5, KATNB1, KCNAB2, KCNH2, KCNJ16, KCNN2, KCTD1, KCTD10, KCTD17, KCTD18, KCTD7, KDELR2, KDM5A, KDM5D, KHK, KHNYN, KIAA0040, KIAA0232, KIAA0930, KICS2, KIDINS220, KIF12, KIF1B, KIF1C, KIF2A, KIFC3, KLC2, KLHDC4, KLHL25, KLK1, KLK10, KMO, KMT2A, KMT2E, KNG1, KRT1, KRT10, KRT13, KRT14, KRT15, KRT23, KRT31, KRT4, KRT5, KRT6A, KRT6B, KRT6C, KRT7, KRT78, KRT8, KTN1, LACC1, LAIR1, LAMA3, LAMB1, LAMB2, LAMB3, LAMC2, LAPTM4A, LAS1L, LAT2, LBH, LBHD1, LBP, LCA5L, LCAT, LCK, LCN2, LCP2, LDLRAD3, LEFTY2, LEPR, LGALS3, LGALS4, LGALS7B, LGMN, LGR5, LGR6, LIF, LIFR, LIG1, LILRA2, LIMCH1, LIMK2, LIMS3, LINS1, LIX1, LLGL2, LMAN2, LMNTD2, LNPEP, LOC102723553, LOC102724560, LOC127933115, LOC128092248, LOXL2, LPAR2, LPP, LRP1, LRP5, LRRC1, LRRC14, LRRC28, LRRC42, LRRC47, LRRC57, LRRFIP1, LRRIQ1, LRSAM1, LRWD1, LSM4, LTAP1, LTBP1, LTBR, LTF, LUC7L2, LY6D, LY6E, LY6H, LY6K, LYPD3, LYPLA1, MAB21L3, MACROH2A1, MAEA, MAGEA10, MAGED1, MAGED2, MAMSTR, MAN1A1, MAN1B1, MAN2C1, MANF, MAP3K7, MAP4, MAPKAP1, MAPRE2, MARCO, MARF1, MAST4, MAT1A, MAT2A, MATN2, MATR3, MAZ, MBD1, MBD3, MBD6, MBNL2, MBOAT7, MBTPS1, MC2R, MCC, MCCC2, MCF2L, MCM10, MCM3, MCTS1, MCU, MDH2, MDM2, MDN1, ME3, MECOM, MED1, MED15, MED24, MED29, MED4, MERTK, MEST, METAP1D, METTL25B, METTL2A, METTL2B, MFSD12, MFSD2B, MGAT1, MGAT4B, MIA2, MIA3, MICAL1, MICAL2, MICAL3, MID1IP1, MIER2, MIER3, MIGA2, MINDY4, MKLN1, MKNK2, MKRN1, MKS1, MLF2, MLKL, MLXIPL, MMD, MMP1, MMP3, MMP7, MNS1, MOCS2, MOGS, MON1B, MORF4L1, MOV10, MPDU1, MPEG1, MPPE1, MPRIP, MPZL3, MROH1, MRPL14, MRPL51, MRPL52, MRPL55, MRPS11, MRPS26, MRPS35, MS4A1, MS4A4A, MS4A6A, MSMB, MSRA, MST1, MSTO1, MT3, MTA1, MTARC2, MTBP, MTCH1, MTCH2, MTERF2, MTFR1L, MTHFD1, MTHFD1L, MTHFD2, MTIF2, MTIF3, MTM1, MTOR, MTRR, MTUS1, MTX1, MUC13, MUC2, MUC21, MVD, MVP, MX1, MXD3, MYBBP1A, MYBPC2, MYD88, MYEOV, MYH10, MYH11, MYH14, MYH9, MYO1A, MYO1B, MYO1F, MYO6, MYOM1, MYRF, N4BP2L2, NAA10, NAAA, NAALAD2, NADK, NAE1, NAP1L4, NAPEPLD, NAPRT, NAT9, NAV1, NAXD, NBPF10, NBPF12, NBPF14, NBPF15, NBPF26, NBPF8, NCDN, NCK1, NCOR1, NCSTN, NDOR1, NDRG1, NDRG2, NDUFB5, NDUFB9, NDUFS1, NDUFS2, NEBL, NECAP1, NEDD4L, NEFL, NEK2, NEK6, NELFB, NELL2, NEMF, NEU1, NEUROD1, NFASC, NFAT5, NFIC, NFKB2, NFS1, NFX1, NGEF, NGLY1, NINL, NIPAL4, NIPSNAP3A, NISCH, NKD2, NKTR, NLN, NLRC5, NME6, NMRAL1, NNAT, NNMT, NNT, NOA1, NOB1, NOL11, NOMO1, NOMO3, NONO, NOP53, NOP58, NOTCH4, NPAS2, NPDC1, NPEPL1, NPIPA9, NPIPB15, NPLOC4, NPM1, NPPB, NPRL3, NPSR1, NPY, NR1D1, NR1H2, NR1H3, NR1I3, NR4A2, NRBP2, NRP1, NRSN2, NSD2, NSF, NSFL1C, NSG2, NSMCE4A, NT5C3B, NTHL1, NUB1, NUCB1, NUCB2, NUDT5, NUDT9, NUP214, NUP42, NUP58, NUP62, NUP85, NUP88, NUP93, OAS1, OAS2, OAZ1, OGDHL, OGT, OLFM4, OLFML2B, OPRK1, OPTN, ORM1, ORM2, ORMDL3, OSBPL5, OSBPL9, OSM, OSR2, OST4, OXA1L, OXNAD1, P2RY12, P2RY13, P2RY14, P4HA1, P4HB, PA2G4, PABPC1, PACSIN2, PACSIN3, PAG1, PAH, PALD1, PALLD, PAM, PAN3, PAPOLA, PARK7, PARP11, PARP12, PARP4, PARVB, PATJ, PAX8, PBLD, PCBP2, PCK2, PCM1, PCNA, PCP4, PCSK5, PCSK6, PCSK7, PCTP, PCYT2, PDCD2L, PDCD6IP, PDCL, PDE10A, PDE6D, PDGFD, PDIA4, PDLIM3, PDZK1, PDZK1IP1, PEAK1, PEBP1, PECAM1, PEDS1, PEDS1-UBE2V1, PEMT, PEPD, PER1, PEX5, PFKL, PFKM, PGC, PGGHG, PGK1, PGLYRP3, PGLYRP4, PGM3, PGS1, PHACTR2, PHF19, PHF2, PHF20L1, PHKA1, PHKA2, PHKG2, PHLDB1, PHLDB2, PHLPP1, PHPT1, PHTF2, PI4KA, PIANP, PIBF1, PICALM, PIEZO1, PIGA, PIGT, PIH1D1, PIK3AP1, PIK3C2A, PIK3C2G, PIK3R1, PIM3, PIN4, PIP, PIP4P2, PISD, PITPNA, PITPNM1, PITX1, PIWIL1, PJVK, PKHD1L1, PKIB, PKIG, PKLR, PKP1, PLA2G2A, PLAU, PLCB2, PLD2, PLEK, PLEKHA4, PLEKHA6, PLEKHA7, PLEKHG5, PLEKHO1, PLG, PLK2, PLOD3, PLPP5, PLRG1, PLXNB1, PLXNB2, PML, PMPCB, PMVK, PNLIPRP1, PNLIPRP2, PNMT, POLD2, POLD4, POLR1G, POLR2E, POLR3C, POLR3E, POM121, POMC, POMGNT1, POMT1, POP1, POP5, POR, POSTN, PPA1, PPA2, PPARD, PPARGC1A, PPCDC, PPFIA4, PPFIBP1, PPIL2, PPP1CA, PPP1R10, PPP1R12C, PPP1R14C, PPP1R2, PPP1R21, PPP1R36, PPP1R37, PPP1R7, PPP2R1A, PPP2R1B, PPP2R5E, PPP6R2, PPP6R3, PRAME, PRDX1, PRDX6, PREP, PRKAA2, PRKCE, PRKCI, PRKCSH, PRKD3, PRKRIP1, PRMT3, PRMT5, PROX1, PROZ, PRP4K, PRPF39, PRPF40A, PRPH, PRPSAP1, PRR13, PRR5-ARHGAP8, PRRC2A, PRSS1, PRSS2, PRSS22, PRSS8, PRXL2A, PRXL2B, PSAP, PSMA5, PSMB5, PSMC6, PSMD12, PSMD13, PSMD4, PSME2, PSPC1, PSRC1, PTBP1, PTBP3, PTCD3, PTDSS2, PTGER4, PTGES3L-AARSD1, PTGS1, PTK2, PTMS, PTOV1, PTP4A1, PTPA, PTPN18, PTPN3, PTPRC, PTPRF, PTPRH, PTPRK, PTTG1IP, PUF60, PUS1, PUS3, PXK, PXN, PYGB, PZP, QDPR, QRFPR, QSOX1, QTRT1, RAB17, RAB25, RAB27A, RAB30, RAB34, RAB37, RAB3B, RAB3IP, RABGAP1, RABL2B, RABL6, RAD21, RAF1, RALA, RALBP1, RALGDS, RAMP3, RAN, RANBP2, RANBP3, RAP1B, RAP1GAP, RAP2C, RASD2, RASSF7, RB1, RBBP7, RBBP8, RBCK1, RBFOX2, RBL1, RBM10, RBM15, RBM24, RBM42, RBM4B, RBM6, RBMS3, RBMX, RBP2, RBP4, RDH13, RDH5, RDX, REG1B, REG3A, RERE, RERG, RET, RETREG3, RETSAT, REXO1, REXO4, RGL2, RGS12, RGS3, RGS9, RHBDD2, RHOA, RHOT2, RIC8A, RIMOC1, RIMS2, RIMS4, RIOK3, RIPK4, RIPOR2, RLF, RMND5B, RNASET2, RND1, RNF10, RNF111, RNF114, RNF121, RNF14, RNF146, RNF181, RNF185, RNF207, RNF220, RNF25, RNF34, RNF38, RNF40, RNF8, RNGTT, RNH1, RNMT, RNPC3, RNPEPL1, RNPS1, ROCK2, RPA2, RPGR, RPIA, RPL10, RPL11, RPL19, RPL23, RPL32, RPL35A, RPL36A, RPL7, RPL8, RPLP0, RPN2, RPRD1B, RPS18, RPS19, RPS19BP1, RPS24, RPS28, RPS4Y1, RPS6KA1, RPS6KA4, RPS6KB1, RPS7, RPSA2, RPTOR, RPUSD4, RRBP1, RRM1, RSRC2, RTBDN, RTKN, RTN2, RTN3, RUBCN, RUVBL2, RXRA, RXRB, S100A16, S100A2, S100A3, S100A4, S100A7, S100A8, SAA2-SAA4, SACM1L, SAFB, SAMD10, SAMD9, SAMHD1, SAP30BP, SAR1A, SBDS, SBNO2, SBSN, SCAF4, SCAMP2, SCAMP3, SCAP, SCARB1, SCD, SCG3, SCGB1D2, SCGB2A2, SCMH1, SCNN1A, SCNN1B, SCNN1G, SCYL1, SDC1, SDF4, SDHB, SEC14L1, SEC14L4, SEC16A, SEC24C, SEC24D, SEC31A, SEC61A1, SELENBP1, SELENOO, SELENOP, SEMA4B, SEPTIN10, SEPTIN2, SEPTIN8, SERF2, SERGEF, SERINC2, SERINC5, SERPINA1, SERPINA10, SERPINA5, SERPINA7, SERPINB13, SERPINB2, SERPINB4, SERPINB5, SERPINC1, SERPING1, SETD4, SETD6, SF1, SF3A2, SFPQ, SFTPA2, SFXN2, SFXN3, SGK1, SGK3, SGMS2, SGSM2, SGSM3, SH2D3C, SH3BP4, SH3GLB2, SHARPIN, SHBG, SHC1, SHISA5, SHKBP1, SHLD2, SHMT2, SIGMAR1, SIK1, SIM2, SINHCAF, SIRPA, SIRT2, SIRT5, SLAMF6, SLC12A4, SLC12A7, SLC12A8, SLC16A14, SLC16A3, SLC16A4, SLC16A9, SLC17A2, SLC17A9, SLC18B1, SLC19A3, SLC1A5, SLC22A1, SLC22A7, SLC25A1, SLC25A11, SLC25A22, SLC25A47, SLC25A5, SLC27A5, SLC29A3, SLC2A1, SLC2A2, SLC2A4RG, SLC2A8, SLC30A3, SLC35A2, SLC35B3, SLC35H1, SLC36A1, SLC37A1, SLC37A3, SLC38A10, SLC38A3, SLC38A6, SLC39A14, SLC39A5, SLC39A7, SLC3A1, SLC44A1, SLC48A1, SLC4A1, SLC51A, SLC5A6, SLC60A1, SLC66A1, SLC67A1, SLC6A13, SLC6A14, SLC6A6, SLC71A2, SLC75A1, SLC7A10, SLC7A11, SLC7A5, SLC7A6, SLC8B1, SLC9A6, SLCO1B1, SLCO2B1, SLF2, SLFN5, SLPI, SLTM, SLURP1, SLX1A, SLX1B, SMAD2, SMARCB1, SMC4, SMG5, SMG6, SMIM31, SMOC1, SMPD4, SMS, SMURF1, SMYD1, SNAP23, SNAP25, SND1, SNRNP200, SNRPN, SNTB1, SNX1, SNX10, SNX29, SON, SORBS3, SORD, SORT1, SP100, SP110, SPACA6, SPAG17, SPAG5, SPARC, SPART, SPATA17, SPATS2L, SPINK1, SPINK7, SPINT2, SPP1, SPR, SPRED1, SPRR1A, SPRR1B, SPRR2A, SPRR2D, SPRR3, SQSTM1, SREBF1, SREK1, SRGAP2, SRGAP3, SRPK1, SRRM2, SRSF2, SRSF5, SRSF9, SS18, SSH2, SSR2, SSR3, SST, ST14, ST18, ST7, STAB1, STAC2, STAG1, STAMBPL1, STARD10, STAT1, STAT6, STC2, STEEP1, STIM1, STK11IP, STK38, STOML2, STRADA, STRN4, STX8, STXBP5L, SUB1, SULF2, SULT1C2, SULT2B1, SUN1, SUN2, SUPT20H, SUPT5H, SUPV3L1, SURF4, SVIL, SYK, SYMPK, SYNE1, SYNGR2, SYNJ2, SYTL2, SYVN1, TACC2, TAF15, TAF6, TAFA5, TAGLN, TAGLN2, TALDO1, TANGO6, TAOK2, TAP1, TAP2, TAPBP, TAPBPL, TASOR2, TAT, TBC1D14, TBC1D3L, TBC1D4, TBC1D7, TBCB, TBCD, TBK1, TBL1XR1, TBL2, TCEA1, TCEA2, TCEAL5, TCF25, TCF3, TCF4, TCIRG1, TCOF1, TCP1, TCTN1, TDRD3, TEAD1, TEAD2, TECR, TESK1, TEX2, TEX264, TF, TFAM, TFAP2C, TFDP1, TFE3, TFEB, TFG, TFPI, TFR2, TGFBI, TGFBR3, TGIF1, TGM2, TGM3, TH, THADA, THBS2, THOC1, THRAP3, TIAM1, TJAP1, TJP1, TK1, TKFC, TLDC2, TLE1, TLE2, TLE5, TMBIM1, TMBIM6, TMC5, TMC6, TMCO6, TMED2, TMED3, TMEM101, TMEM117, TMEM123, TMEM129, TMEM139, TMEM161A, TMEM163, TMEM168, TMEM176A, TMEM184C, TMEM190, TMEM208, TMEM214, TMEM230, TMEM25, TMEM259, TMEM267, TMEM45A, TMEM52B, TMEM63B, TMEM80, TMPPE, TMPRSS11E, TMPRSS2, TMPRSS3, TMPRSS4, TMPRSS6, TMUB2, TMX3, TNFAIP2, TNFRSF1A, TNFSF11, TNFSF8, TNIP1, TNNT1, TNPO3, TOB2, TOLLIP, TOM1, TOM1L1, TOMM40L, TOP2A, TP53I13, TPCN1, TPD52L1, TPI1, TPM1, TPM2, TPP1, TPPP3, TPR, TPSAB1, TPT1, TPTEP2-CSNK1E, TRABD, TRABD2A, TRAF2, TRAF7, TRAM1, TRAP1, TRAPPC13, TRAPPC4, TRAPPC9, TRARG1, TREH, TRIM13, TRIM28, TRIM39-RPP21, TRIM63, TRIM9, TRIP12, TRMT112, TRMT61B, TRMU, TRPM4, TRPM7, TRPS1, TSC1, TSC2, TSC22D1, TSN, TSPO, TTC14, TTC23, TTC3, TTC33, TTI1, TTR, TUBB2B, TUBB3, TUBB6, TUBB8B, TUBD1, TUBGCP5, TUFM, TUG1, TUT7, TXNL4A, TYMP, U2AF1, U2SURP, UBA1, UBAC2, UBC, UBE2D3, UBE2G2, UBE2I, UBE2L6, UBL7, UBP1, UBTD1, UBTF, UCHL1, UCK1, UCKL1, UFD1, UGCG, UGDH, UGT2B10, UGT2B15, UGT3A1, UNC45A, UPB1, UQCRC1, UQCRQ, UROD, UROS, USP16, USP40, UTRN, UTY, VARS1, VAV2, VCAN, VCP, VCX3B, VDAC1, VDAC3, VEZF1, VEZT, VKORC1, VMA12, VPS33B, VPS36, VPS37A, VPS51, VPS52, VPS9D1, VTA1, VTN, VWCE, WARS2, WASHC4, WDR13, WDR36, WDR45, WDR45B, WDR46, WDR59, WDR6, WDR89, WDR91, WFDC5, WIPI2, WNK2, WNT3, WSB2, WWC1, WWC3, XAF1, XIRP1, XRCC3, XRCC4, XRN1, XYLT2, YARS1, YBX3, YIF1B, YIPF3, YIPF4, YJU2B, YKT6, YTHDF2, YWHAQ, ZBED2, ZBTB26, ZBTB38, ZBTB49, ZBTB5, ZBTB7B, ZC3H12A, ZC3H13, ZC3H3, ZCCHC12, ZCCHC24, ZDHHC12, ZDHHC13, ZDHHC16, ZDHHC3, ZDHHC4, ZEB2, ZFAND5, ZFP1, ZFP14, ZFP64, ZFP69, ZFYVE16, ZG16B, ZMIZ2, ZMYM2, ZMYM4, ZMYND8, ZNF107, ZNF195, ZNF232, ZNF254, ZNF266, ZNF281, ZNF33B, ZNF350, ZNF395, ZNF496, ZNF501, ZNF511-PRAP1, ZNF567, ZNF573, ZNF592, ZNF600, ZNF638, ZNF641, ZNF655, ZNF687, ZNF707, ZNF71, ZNF76, ZNF770, ZNF778, ZNF814, ZNF85, ZNF852, ZNG1E, ZNHIT6, ZPLD1, ZSCAN21, ZSCAN23, ZSCAN30, ZXDC, ZZZ3
